Paper: PMC6090807
Source: Rummagene, which extracts columns of genes from supplementary tables. Genes are given as human symbols even where the study used another organism, and not in the table's order.

Column: 40880_2018_320_MOESM1_ESM.docx-0-Gene_symbol
Caption: To identify potential downstream targets regulated by AIB**1**  Additional file 1: Table S1. Expression of 84 metastasis-related genes in H1993-shAIB1 cells relative to that in H1993-vector cells
Genes (65): COL4A2 CTSL TIMP2 CTBP1 HGF TCF20 MMP10 CDH1 MMP11 METAP2 IL18 FN1 FGFR4 MMP2 SERPINE1 CTSK RB1 MYCL MMP9 CHD4 CDKN2A HPSE FXYD5 CTNNA1 TRPM1 CXCL12 IL1B TP53 SRC CXCR2 EPHB2 CDH11 KISS1R MMP13 HTATIP2 TGFB1 KISS1 IGF1 MYC VEGFA TIMP3 NR4A3 KRAS PLAUR CD82 PTEN CD44 ITGA7 MET TIMP4 ITGB3 MCAM SMAD2 MTA1 FLT4 TNFSF10 MMP3 CXCR4 SYK TSHR ETV4 GAPDH RPLP0 RORB MGAT5

Column: 40880_2018_Article_320.nxml--Gene_symbol
Caption: were compared with those of the control H1993 cells using a Human Tumor Metastasis RT**2**  Differential expression of 5 metastasis-related genes in H1993-shAIB1 cells relative to expression in H1993-vector cellsCXCR4TNFSF10MMP11MMP2VEGFA
Genes (5): MMP11 MMP2 TNFSF10 VEGFA CXCR4
